Source: Rummagene, which extracts columns of genes from supplementary tables. Genes are given as human symbols even where the study used another organism, and not in the table's order.

Genes (13): TRAF2 GREM1 NAMPT IGF1R ATG14 MAP3K8 HRAS FGF18 MYD88 MMP13 PTEN FUT2 TGFBR2
Column: BMRI2021-8231414.nxml--Target_gene_pathway
Caption: out by circRNA ID, gene symbol, regulation, miRNA, target gene/signal pathway, reference, and year (**Table 1**)  Articles about the correlation between circRNAs and OA in the recent 5 yearsERG pathway, SOX, COL2MMP-1, COL2HIF-1aTNF-α, ADAMTS4SOX-8NF-κB pathwaySOX-9, Smad-2MMP-13FGF18Casz1NAMPTPTENPI3K/AKT/mTORTNF-αCOL2, IL-6MYD88TGFBR2FUT2ATG14GREM1IL-βIGF1RTRAF2MAP3K8HRAS

Paper: PMC8437644
